Paper: PMC11301881
Source: Rummagene, which extracts columns of genes from supplementary tables. Genes are given as human symbols even where the study used another organism, and not in the table's order.

Column: oyae181.011.nxml--GeneN
Genes (9): ARID1A BAP1 BRCA2 MTOR PBRM1 TERT TP53 TSC1 VHL
